Paper: PMC11303142
Gene lists read by software from the paper's tables and supplementary files (Rummagene). Names were converted to human gene symbols, whatever the organism studied; row order is not kept.

Column: fimmu-15-1393248.nxml-Table_1-Gene
Genes (7): ACTB DDIT3 GAPDH HSPA5 IL1B IL6 TNF
